Paper: PMC5755712
Gene lists read by software from the paper's tables and supplementary files (Rummagene). Names were converted to human gene symbols, whatever the organism studied; row order is not kept.

Column: v1.xml-TABLE_1-Item
Genes (18): FCER2, FCGR3B, CD2, CD4, ANPEP, CD22, CD5, CD24, ITGB2, MME, CD8A, CD7, CR2, CD14, CD6, CD19, FUT4, CD9

Column: v1.xml-TABLE_2-Item
Genes (11): CR2, CD7, CD5, CD24, MME, ITGB2, FUT4, CD22, CD4, CD6, CD8A

Column: v1.xml-TABLE_3-Unnamed_0
Genes (12): FUT4, CFI, CD5, CR2, ITGB2, CD7, CD24, CD22, CD8A, CD6, MME, CD4
